Paper: PMC4144987
Source: Rummagene, which extracts columns of genes from supplementary tables. Genes are given as human symbols even where the study used another organism, and not in the table's order.

Column: 1756-8935-7-21-S6.xlsx-monocyte_vs_iDC-Additional_file_6_IPA_analysis_to_identify_upstream_regulator_of_genes_with_DNA_methylation_changes
Caption: methylation. The genes involved in cytokine production and interaction with T cells, such as IL-**6**  Additional file 6Ingenuity pathway analyses to identify upstream regulator of genes with DNA methylation changes. (A) monocyte versus immature dendritic cell (iDC). (B) iDC versus mature dendritic cell (mDC)  Click here for file
Genes (240): NR3C1 PHF1 ARID1A BCAS2 COMP ZKSCAN3 EP300 LNX2 ESR2 MYF6 ATM CALCR TNFRSF8 IL5 NELFA STAT3 NUPR1 PCLAF NLRP3 SPI1 RNF126 SRRM1 EPO TIMP1 AKAP13 FOXG1 THOC1 IL18 IL2 HSF1 IFNG CASP8AP2 TP53 PF4 SLC2A4 ITGB5 WNT16 TBP CXCL8 SNW1 WWTR1 FOXA1 CD40LG HRAS SERPINB2 TNFSF11 NEDD4L SMARCB1 SMARCA4 HNF1A ELAVL1 DICER1 PES1 ID2 SREBF1 LUM KLF1 CDC42BPB FAS TXN RASSF5 S100A10 BRD2 SH3KBP1 SRF UGCG EGF FOXO4 PLAUR CACNA1C FKBPL ANXA1 CSF3 CEBPA FHIT CCL5 U2AF2 EPAS1 TUBB3 DMTF1 CELF1 HIF1A IAPP ICAM3 STK4 SNTB1 RELA AMBP PAK4 SMAD4 IL1B COL18A1 OSMR EIF2S1 PPARG TGM2 IL13 TNF KITLG TFEB ETS1 PTPRR TSG101 SALL2 BAG6 RNF144B AR CD163 FOXO3 ABCC2 KMT2D ERBIN CSF2 PGR SLC25A5 KAT7 IL1A PMAIP1 FABP4 PSMC4 LGALS3 PTGS2 BCL6 IL12B MAPK1 SPP1 AIM2 ERG ASB2 IRF4 IL4 STX12 NOTCH3 IL37 PRKCD SMARCA2 HLA-G PSMC5 PSMD6 KDM3A APOA1 ATF6 RPSA ELK1 SPDEF IL22RA2 PSMA2 SETDB1 HJV TNFSF10 ERN1 RSL1D1 TMPRSS6 FBXW7 ZFP36 HDAC5 DNASE1L3 RB1CC1 NFE2L2 LPL TAF6 REL XBP1 ADORA2A RASSF3 IL10 SNCG LEO1 LIPA SLC20A1 TP63 PRPF19 ZBTB7C CCDC8 PTHLH CLDN7 P2RY1 MMP2 TCF21 RUVBL1 ITIH1 MAP2K1 IL27 KRAS CUL1 C5 IL6R LILRB4 CHUK SKI OSM RPS6KA3 ZBTB5 PADI4 IL17A PRDM16 RBPJ ZSCAN1 PYCARD PRKCA LEP KLRD1 GFI1 ESR1 SRC RAMP3 SYVN1 NTN1 JAG2 HOOK3 ING4 TREM1 SCNN1G SELPLG IL3 CD40 RNGTT CSF1 YBX1 CITED1 APOA2 PAX5 TADA2B PATZ1 SOD2 ABL1 NRIP1 CNTFR ERBB2 ZFYVE16 TGFB1 SPHK1 IL6 PPP5C NAA30 IL33 PRR5 DHX8 UPF3B ANXA5

Column: 1756-8935-7-21-S6.xlsx-iDC_vs_mDC-B
Genes (71): FASN IL2RA IFNL1 ALK HFE IL4 RELA ITGAL BTK STAB1 HRH2 PDCD1 PTGER2 TLR4 ACO1 SCNN1B NEDD4L CD3E CAMP FLNA TLR7 CD40LG TNFSF9 BRD7 CD28 ZAP70 NUBP1 IFNG IREB2 PGR CACNA1C TSLP TGFB3 NUPR1 FADD FTL CLEC7A TNF CTSZ ELF3 SELPLG ICAM1 RPS6KB1 IL10 CD5 TLR8 ABCB7 TLR2 IL3 SCNN1G MAF NGF MAPK1 TSC22D3 NR3C2 ADRB2 HSPB1 IL27 CD4 LTF IL23A FPR2 GNA15 IL2 CD274 NR3C1 TREM1 IL6R FTH1 IL21 CTNNB1

Column: 1756-8935-7-21-S11.xlsx-Sheet1-Supplementary_table_7_Primers_for_qPCR
Caption: mean Ct value of GAPDH and/or HPRT. Primer sequences are included in Additional file **11**  Additional file 11Primers for qPCR  Click here for file
Genes (6): ANO3 NANOG KRT5 ARG2 RPTN SPRR2A

Column: 1756-8935-7-21-S3.xlsx-moncocyte_vs_iDC-Additional_file_3_Significantly_enriched_TF_binding_sites_around_DMPs
Caption: transcription factors with known roles in dendritic cell lineage specification (Figure 1D, Additional file **3**)  Additional file 3Significantly enriched transcription factor (TF) binding sites around differentially methylated points (DMPs). (A) monocyte versus immature dendritic cell (iDC) DMPs. (B) iDC versus mature dendritic cell (mDC) DMPs  Click here for file
Genes (416): TEAD1 DMRT3 CEBPD E2F6 GATA4 VDR POU6F1 POU4F1 JUNB SMARCC1 ETV4 GABPA TBX22 CREB3 FOXJ3 NKX2-1 SRY HESX1 LMX1A IKZF1 MEF2B TBP TGIF1 GTF2B NKX3-2 MNX1 NKX6-1 HOXC5 FOXI1 TAL1 GATA1 RXRG PITX2 FOXO3 NR2E1 FOXJ2 ESRRA FOXA2 HMX3 GATA2 RARB FOXG1 STAT5B DMRT1 NR2F1 ATF7 NR2F2 NKX2-5 NFATC4 TBXT FOXO6 MAFB MAFF TFEC PPARA SOX17 ZNF75A DBP BHLHE23 HOXB3 IRX5 LHX3 JUND CTNNB1 RARA HMX2 FOXF1 HOXA10 GATA3 SRF SOX2 HOXB6 USF1 MEIS2 ATF6 GFI1B HOXC11 FOS STAT1 ESR1 GFI1 HLTF ZNF282 VAX2 PPARG HOXD13 FOXD3 HOXC9 STAT6 PHOX2A POU3F4 TEAD3 FOXD2 NFE2 RAX2 SOX21 NR2E3 FOXF2 IRF2 NR0B1 ZNF384 TBX15 DLX5 THRA HOXD12 NRL RXRB TBX19 DPRX TP53 BARX1 ISL1 HOXA11 GSX2 DMRT2 EGR4 TBX5 ZNF217 SPIC GABPB1 FOXC1 ZFHX2 ARID3A VSX2 PARP1 OTP MAFK REL NR4A2 MSX2 HLF ISX LEF1 SOX14 ETV7 UNCX ATF4 TBX18 MEIS1 CEBPB ZNF274 PAX7 LHX2 YY1 FOXD1 PDX1 PKNOX2 JUN FOXJ1 SATB1 FOXO4 GSX1 TCF7L1 STAT3 STAT4 FOXM1 BACH1 HOXA2 NFATC3 MAFA ETS1 HOXD1 HOXA6 ONECUT2 EN2 LHX6 ETS2 RBPJ ZNF143 ZSCAN4 MIXL1 SOX7 PRRX1 CREB1 FOXC2 ZNF232 BSX EGR3 HOXC8 IRF1 TBR1 ZFHX3 BHLHE22 NFATC1 FOXL1 EMX2 SMAD1 NANOG BCL11A RXRA SIX1 CEBPG MAF HOXA4 POU3F3 PAX4 PAX2 NFYA ZNF410 EVX2 NR1H4 STAT2 ALX3 NKX6-2 RAX BARX2 FOSL2 SOX8 FOXA1 SPDEF CDX1 POU2F1 POU2F3 FOXO1 TP73 BCL6 HOXB5 MITF BATF PBX1 HNF1A IRX4 PAX8 FOXP3 PHOX2B IRF7 SOX5 RARG STAT5A BARHL1 ELF3 GBX2 SOX4 SPI1 NFAT5 TGIF2 SMAD3 HOXC13 HMX1 ELF5 RORB ESX1 HOXA13 DLX6 IRF3 OLIG2 GBX1 SOX18 OLIG1 BARHL2 ATF1 GLI1 TBX21 EN1 CPEB1 IRX2 POU4F2 FOXL2 IRF8 SOX15 MEOX1 NR2F6 MSX1 FOSL1 TGIF2LX IRF4 TFAP4 PRRX2 CEBPE LHX5 EOMES MEIS3 TLX2 DLX3 TBX20 RORA LBX2 IKZF2 PKNOX1 EHF ESR2 DLX4 POU1F1 CUX1 NR5A1 HNF4A DMRTC2 LHX4 LTF EVX1 HNF1B TEAD4 SHOX NR3C2 POU3F2 ATF3 TEF ZNF333 ATF2 RFX1 ARX MAFG ESRRG NFATC2 POU2F2 FOXP1 MEF2A DRGX HMGA1 MEF2C DMRTA2 XBP1 NR4A1 POU3F1 LMX1B RHOXF1 VENTX HOXC10 SMAD2 CEBPA ONECUT3 VSX1 BACH2 NR3C1 HOXB4 MGA TBX1 NKX3-1 NR6A1 ISL2 EMX1 HOXB2 NKX2-2 DMRTA1 NOTO NFIL3 HOXB13 HOXD3 SOX9 POU5F1 ZBTB18 HOXA5 USF2 MECOM AR E4F1 DUXA HOXB9 PAX3 NR2C2 POU4F3 FOXK1 TP63 PAX6 ALX4 GLI3 LBX1 IRX6 FOXB1 ONECUT1 HOXD9 TFEB BPTF HOXA1 SIX2 MEOX2 HOXA3 BHLHA15 CDC5L HOMEZ NFE2L1 LHX9 HBP1 JDP2 VAX1 OLIG3 BATF3 NEUROG2 SIX6 RUNX2 MYF6 NOBOX ZBTB16 THRB TBX2 ATF5 CDX2 CUX2 AIRE NFE2L2 PRDM1 DLX2 ELF1 FOXA3 PGR ESRRB ALX1 EGR2 POU6F2 HMBOX1 PROP1 SOX10 TCF7L2 POU5F1B SIRT6 MEF2D DLX1 HOXD8 EGR1 ELK1 PITX1 SPIB HMGA2 HOXB8 HOXD11 SHOX2

Column: 1756-8935-7-21-S3.xlsx-iDC_vs_mDC-B_iDC_vs_mDC_DMPs
Genes (196): SOX21 FOXO6 HNF1A IRF4 RARG SOX10 RBPJ JUNB PAX6 GBX2 CPEB1 ZNF217 IRF8 GATA1 FOXA3 E2F1 STAT5A ALX4 FOXC2 ELF5 IRF1 FOXO4 BCL6B MECOM FOXJ2 DMRT1 IRF7 FOXP3 EMX2 EN1 IRF3 POU3F3 SOX18 ZEB1 NR3C1 HOXA2 SIRT6 GTF2B OTX1 IKZF1 SPDEF OTX2 LHX3 NKX2-1 RORA SPIB STAT2 HOXA6 ETS1 JUN CEBPA FOSL1 MEF2C STAT6 NR4A2 FOS HOXC13 STAT4 SOX8 POU3F2 STAT1 NFE2 JUND PRRX1 ONECUT3 PARP1 SATB1 NFATC4 NANOG NFATC3 NKX6-1 RELA RARA PAX4 NR5A1 FOXF1 ZNF333 FOXD1 NFATC1 SOX7 TEAD3 FOXA1 SPI1 IRX2 MEF2A ETV4 IRX4 GATA3 DLX5 POU6F1 MSX2 GATA4 ESRRG FOXO3 FOXK1 TEF IKZF2 PRDM1 TGIF1 SPIC HMGA2 PAX7 BATF TCF7L2 POU5F1B CDX2 SOX4 PITX2 FOXO1 POU6F2 FOXJ3 POU5F1 DMRT3 NKX2-5 FOXP1 EMX1 CEBPE HOXA13 FOXG1 POU2F2 TEAD1 ELF1 PAX2 NKX6-2 DMRTA1 POU3F1 DMRTA2 TLX2 RARB ZBTB16 STAT5B CEBPB NKX2-2 IRF2 IRX5 IRX6 BCL6 HMBOX1 TBP FOXD2 MEF2D JDP2 LEF1 REL IRF5 FOXI1 ZNF384 VENTX FOXA2 POU4F2 BCL11A PDX1 SMAD1 GATA2 MSX1 FOXF2 SOX9 BARX1 POU3F4 HMGA1 POU4F3 SRY HOXD12 NFE2L1 POU1F1 SOX2 HOXB6 NKX3-1 SMARCC1 POU2F3 PBX1 NFE2L2 NR2E1 DMRT2 NR2F6 NFAT5 NFKB1 IRF9 CEBPG FOXD3 E2F6 NR4A1 POU2F1 TEAD4 ETV2 MAF FOXJ1 CUX1 ESRRA FOXB1 FOXC1 TCF7L1 HNF1B STAT3 NFATC2 FOXL1

Column: 1756-8935-7-21-S2.xlsx-A-Unnamed_6
Caption: and matured them using the Jonuleit cytokine cocktail mix (IL-1β, IL-1α, IL-6, TNF-α and PGE**2**)  Additional file 2Differentially methylated points (DMPs) identified comparing monocyte to immature dendritic cell (iDC), and comparing iDC to mature dendritic cell (mDC). (A) monocyte > iDC, with the same direction of change in associated genes. (B) monocye < iDC, with the same direction of change in associated genes. (C) monocyte versus iDC, with mixed directions of change in associated genes. (D) iDC > mDC, with the same direction of change in associated genes. (E) iDC < mDC, with the same direction of change in associated genes  Click here for file
Genes (761): PRPF8 ACTN1 ACOT7 PPARG RBFOX3 PIK3CD YWHAG ASPH MAP2K2 KIAA0513 CCDC85C UBXN11 SIRAL2 RUVBL1 RAPGEF1 LYSET BCL6 GFOD1 ILF3 ADPGK PIP5K1C CFLAR NAB2 ARSG MYLK POLR3E ZC3H18 RPS6KA2 CSF1R DTYMK BACH1 PDE2A DNAH1 TAB1 RFTN1 SLC7A5 BMERB1 TRAK1 SRC HMOX1 GNA12 ABCA1 ITPK1 TTC7A RDH5 NIBAN1 TCIRG1 S100A2 ZNF598 DGKZ SLC41A1 C6orf132 TACSTD2 TGFA NEK6 MUC1 TAGLN3 OPN1SW RGS12 GUSB SLC6A6 COLGALT1 SLC38A10 SMAD6 SH2B2 GPX4 GRAMD4 TAFA3 C1S HAPSTR1 NIN HMGA2 DAGLA CUX1 BLOC1S1 ADO AIFM3 TIMP2 VMP1 PDIA4 ARL8A MGAT5 SELPLG COL18A1 CPQ RYK NRM TBC1D1 CCL24 STARD3 ARHGEF10L PTPN6 KDM2B KLHL3 SLC25A40 UPP1 LSP1 COASY CDKN1A ARHGAP32 SNX8 INPP5D XAF1 PKM BSG LFNG EDEM1 MGRN1 CPEB4 KIFC3 UBE2Z CDC42EP1 ZNF365 EGR2 RAB40B CAP1 PPP2R5C CCDC40 HDAC5 ADA2 ARHGAP9 PIEZO1 IQCN RAB5B PHLDA2 TRIB1 EIF3G OLR1 PPP6R3 MKNK1 RAB11FIP1 ANXA5 ANTXR1 TRIM69 PHRF1 S100A13 FMNL2 ZNF354B ST14 MSR1 ADIPOR2 TRIB2 PDLIM4 ARID3A ENPP2 MCFD2 INPP5A CHST11 UPF1 PLEC DCANP1 LHFPL2 NRIP1 ATP11A POC1B PRDM1 ZDHHC1 NOP58 SLC13A3 GRK6 MEFV ARSB SHISAL1 CELF1 PXDC1 RGS16 GIGYF1 EHD1 POP4 SLC12A8 MED1 SMAD1 MAP2 MAP7 CCL16 NCOR2 SCARB1 SCOC SLC60A1 TBC1D9B SORBS3 ZFYVE9 RAB7A ZBTB17 ARGLU1 MBP TRIM15 EEIG2 DAXX VASH1 PDE4A DUSP5 ITPRIP ZNF565 PIP TP53BP2 APOD TBCD TTLL5 RAMP1 DNAH17 TRIM39 HECW2 ANKRD11 PDGFRB ST3GAL2 RALGDS WDR90 FZD5 PLXND1 SOCS3 ATXN1 EVPL RPS18 NOTCH3 ITPR1 DMWD KIF3B GIT1 SF3B1 TMEM273 CD63 PINX1 FLT3LG SH3PXD2B METRNL ITGB1BP1 TMEM144 HGFAC FAM20C TRPV1 DSE FLOT1 ETS1 IKBKE CAB39L SSUH2 USP2 ATP6V0E1 NADK CCR1 CPNE2 CTSZ SLC50A1 PTPRN2 TDP2 MYH10 SHROOM3 SPATA13 ITGB2 GYS1 MAP1LC3C CASP7 BRPF3 SFT2D3 ARF1 STARD7 FOS CFB GNA13 ZNF672 BBC3 PARP4 SUSD6 CRAMP1 CD59 HGS MGST1 CNIH3 FOXN3 CYP1B1 APOC2 USP35 ARID5B TTC19 C5AR2 TNFRSF1B DPYSL2 IL1A ZNF385A HSD17B8 RIN2 SUGP2 KCTD10 MARK3 MRAS LILRB5 NCR1 PLEKHA4 PRKAG2 ACSF3 SPSB1 SHC1 DUOX1 RGL2 ARHGEF17 ELOC YWHAZ SBF1 PKP4 CD58 CCND2 CREB3L2 MAP3K8 RBM47 PSCA NRG1 PITHD1 ADPRH KIF2A AIG1 ZBTB38 CAPN3 DOK2 SEC22B BCAM NEURL3 LRRC8C SH3TC1 MMP19 MAFF HRH1 KLHL26 IQSEC1 MOGAT1 BRD4 ANO6 PLEKHA2 SDC3 ZYX SLC38A12 TNC PPA2 CP TNFAIP6 HNMT IGFBP6 TUBGCP2 CTSB SLC44A2 SLC5A10 SLC43A2 PDXK RAB21 SLC25A25 LILRB1 P2RY6 CRTAC1 SRGAP1 BAIAP2 MYL5 TESK2 CAMK1G ZNF219 ITGAE STKLD1 KIAA0930 SPECC1 INHBE CYFIP1 HNRNPF SBNO2 C6orf47 CATSPERE LGALS3 MAP4K4 ALG9 KCNH4 PLXNA2 CHID1 NFATC3 HGSNAT SCRT2 SLC35E2B ARHGAP31 WIPI2 TTYH3 COPA ZBTB47 SH2D3C INPP5K ANXA11 PILRB FHL3 RHNO1 FAM107B TRAPPC14 MOB3B EIF4E ESPNL CARS1 RHEB PGAM1 WDR83 CRY2 SERINC5 CCL22 STYXL1 SLC16A3 PEA15 ABCC3 MAST4 S100A10 SLC27A3 CLSTN1 AGRN TMC1 HPCAL1 P3H1 AMPD3 TM4SF19 PDE4DIP NACC1 FCER2 AP3S2 MLST8 FNDC3A EXTL3 PLEKHO2 PDCD11 FCRLA CHD1L PICALM FEM1A SPIDR PRORP DLGAP4 DDAH2 MCL1 PBRM1 RMDN2 ATL3 FCHO1 JARID2 ARRB2 DDR1 PRDM7 RHBDL3 ATP2A3 CD68 STK40 CLN8 PCYT1A AHRR AMIGO1 PRSS36 HAMP ANPEP PHTF2 FBXL18 RILP PLCB3 BAG6 ZDHHC24 TNXB GABARAPL1 TXNRD2 MGAT4B GPR55 TYK2 CD9 SQOR GPD2 ANXA2 LAMP3 BLCAP CSGALNACT2 PMFBP1 C1QC PIK3R5 VTN MCF2L ZCCHC14 ATP1B2 SPR TRIM26 DHRS9 S100A5 SLAMF9 WDR73 MNMIP1 BMP6 TMEM71 FGFRL1 TRIP11 AKT1 NUMB ARFIP2 HTRA1 REPS1 USP10 LAMP1 ASB2 NAGPA CD44 ARMC10 PEAK3 SERPINA1 CLEC16A SNRPC CARNS1 GRK2 ARAP3 IL7R ABCC5 SLC12A3 CAMK2D ARID1B IRF8 AP2A2 BTG2 SERTAD3 IL36R FOXK2 FABP3 CYB561D1 MYO15A PTPN7 CUBN TRAF7 GIMAP5 BTN2A2 PRKCA GALNT6 TASP1 RSPH3 HEXA AP2A1 ZNF217 FRMD8 ZC3H12A CMIP CALR LIPC KCNN4 IFFO1 CCDC71 RAB1A TCEA3 DDO MYO9B MIER2 TNIP2 CELSR2 ABR SLC10A6 ZMYND8 DMBX1 RIN1 SRL METTL9 SPTBN4 ADAMTSL4 LDLRAD4 IL40 SGK2 KCNE1 TGOLN2 GNL3 BRD1 ZNF574 GSTO1 PPTC7 TRIM10 RAB17 TMEM207 TMOD3 NCR3 NHERF2 TBC1D14 ARAP1 LTBP3 ADARB1 CAMSAP1 SMURF1 RASSF5 BTBD7 KIFC1 RNF13 IL6R DNAJB5 SLA DUSP1 WDR1 SLC35E3 CYREN RGS10 YPEL4 NOTCH1 ASB6 BTBD10 RPS9 SERPINE1 PAX8 ERCC4 ARHGAP10 BRI3 S100A11 ITPR2 SLC25A47 EML2 BANP CEP85 PBX2 SLC22A11 SH2D4B NPC1 GPR183 ALOXE3 N4BP1 APLP2 SCHIP1 CD276 EFHD2 ZC3H3 ZC3H12D BRPF1 SPOCD1 LIMS1 ATN1 CLCN7 TMEM165 NELFA TOLLIP ASH1L SSH1 DCAF5 DCUN1D3 PLD3 SLC7A8 TP73 ACP5 PCID2 RCAN1 RPL13 NFKBIA CXCR5 HIVEP3 GPT MSANTD3 VARS1 ADTRP ABHD2 DOK1 SYNPO JADE2 CCSAP DCSTAMP MGLL ALKBH5 GTF2E1 CALM1 TFEB PI4KB SYT6 PACS1 RAPGEF6 EHD2 CALD1 CPNE5 PITPNC1 CHN2 SNX29 ACIN1 GTF2IRD1 COL7A1 PPP1R15B SHMT2 RXRB SLC35B4 UBXN1 IL1RN FLT1 TRIM31 APBB2 TK1 BMAL2 ALDH3B1 ETV6 UBE2L6 SPRED2 MEF2D GATD3 GPSM2 POLR1H SAMD9 DRC1 ERN1 SLC49A3 MIDN RRP1B SELENOI FPR3 TJP2 ZFHX3 STAT5A MR1 NT5E CPT1B TCF7L1 DOT1L RAP1GAP2 CARS2 CD180 PSD HDAC9 HDAC4 AIM2 KDM4B SUSD4 FAM53B PPARGC1B ZBTB48 STARD10 MAFK ABI1 DAPK3 SLC4A1AP BCAR3 SLFN12L MFSD12 C2 ALAS1 LMTK1 SUFU JCHAIN TNFRSF10B ITIH1 ZNF589 CCNY TRERF1 PIK3CA TMCO4 SKI ELOVL1 RHOG SIK3 LASP1 PPP3R1 MRTO4 TOX C1QB ANKRD24 AGPAT4 ZMIZ1 GGA3 INPP5B SPMIP2 MIB2 MYOF SLC6A12 SLAMF8 CUL4A GNG7 ASAP1 SIGLEC10 ERGIC1 PPP1R15A LPP FARP1 SERPINF2

Column: 1756-8935-7-21-S2.xlsx-A-Unnamed_7
Genes (447): GPR55 ITPR2 PDXK KIF3B LMTK1 ETS1 ITGB2 CFB MGAT5 USP35 NAB2 SKI RIN2 PPTC7 CCDC85C RBM47 DAPK3 RIN1 LAMP1 INHBE CALR CD180 CRTAC1 TIMP2 IRF8 PRPF8 SLC12A8 DNAH1 DSE CD9 TTYH3 ARGLU1 CEP85 TRIB1 MR1 LAMP3 SELENOI STARD7 S100A5 MYH10 SORBS3 DOT1L S100A10 CNIH3 TMCO4 NOTCH1 ZBTB38 FBXL18 ZMIZ1 GABARAPL1 MRTO4 IGFBP6 PIK3R5 HMOX1 S100A2 SOCS3 SYT6 HGS CCL16 PPP1R15B SRL DUSP1 IKBKE MAFK PSCA TBC1D1 ERCC4 UBE2L6 CCSAP AIG1 PINX1 LIMS1 SDC3 SIK3 LGALS3 PBX2 CREB3L2 CXCR5 CRAMP1 FPR3 UBXN1 NACC1 NAGPA PHRF1 SPIDR TRERF1 TUBGCP2 CARS2 SLC41A1 MEF2D ZC3H12D PDIA4 GUSB TXNRD2 EXTL3 SNX29 SCOC HSD17B8 POLR3E CHD1L RHOG CDC42EP1 WDR73 ATL3 AIM2 ANXA5 PRDM1 ZNF672 UPF1 MAP2K2 BRPF3 ITPRIP CUBN STKLD1 SLC25A40 ASAP1 KIAA0513 TRIM26 CELSR2 SPMIP2 PLCB3 CAMK1G SNX8 TMEM165 CP SH2B2 ADPRH AMIGO1 DUSP5 CCL22 CAMSAP1 SLC7A5 CHN2 ARHGAP31 BTBD7 SQOR SLC35E3 STYXL1 TTLL5 RHBDL3 HDAC4 FZD5 NOTCH3 DDAH2 GALNT6 CSF1R YPEL4 FLT1 RILP AHRR PIK3CA SAMD9 GIGYF1 MOB3B PPARGC1B MED1 FCRLA TOX POC1B CCL24 CCND2 N4BP1 S100A11 IL7R FAM107B INPP5B SLC43A2 CHST11 PARP4 CLN8 LSP1 ST3GAL2 UBE2Z C6orf132 CYP1B1 ST14 TP73 ARHGAP10 RBFOX3 TNXB NFKBIA PI4KB ELOC ELOVL1 CTSZ KCTD10 EVPL TCEA3 SHROOM3 DAGLA ZC3H12A PDGFRB CCDC40 PITHD1 TBCD MAP2 KLHL3 LHFPL2 MIER2 ABCA1 EFHD2 KIAA0930 HAMP TNFRSF1B HGSNAT ANKRD11 LILRB1 SUSD4 SLC25A47 TMC1 IL36R TMEM144 CSGALNACT2 SBF1 ABR BMAL2 NRIP1 MMP19 C1QB ALKBH5 TMEM207 LPP MAP3K8 FNDC3A TTC19 HGFAC PBRM1 PHLDA2 SFT2D3 BCAR3 SLC22A11 TASP1 KIFC1 EDEM1 ARID3A SLC38A12 RAMP1 NT5E MYO15A FAM53B CPEB4 EHD2 SH3PXD2B SUSD6 JARID2 PLXND1 ASH1L FAM20C PIP MEFV ARID5B OLR1 PLEKHO2 BMP6 TDP2 USP10 EHD1 ARHGAP32 BTBD10 SLC27A3 METRNL DPYSL2 FABP3 SGK2 ZBTB17 TM4SF19 NOP58 DMWD FCER2 GNA12 PIK3CD RHEB TRIM31 SPOCD1 SLC60A1 GIMAP5 RAB17 SPR JADE2 CPNE5 RDH5 PSD PLXNA2 ZBTB47 SBNO2 LASP1 VARS1 SPRED2 BLOC1S1 ANPEP MIDN PACS1 SRGAP1 SLC49A3 MYL5 SLC35E2B SLAMF8 NPC1 PIEZO1 RFTN1 PRSS36 ASB2 ARAP3 TMOD3 SHISAL1 ATP1B2 ZDHHC24 CCR1 ADIPOR2 RXRB INPP5A KLHL26 HAPSTR1 MAP1LC3C RRP1B PIP5K1C BTG2 APOC2 TRIP11 MSANTD3 ITGAE TTC7A DNAH17 IQSEC1 SSUH2 FMNL2 TCF7L1 VASH1 GTF2E1 VTN DCSTAMP PDCD11 TOLLIP NELFA GRK2 PPP1R15A ZNF598 EML2 PGAM1 PLEKHA2 GRAMD4 GNA13 ERGIC1 RPS9 DRC1 ZC3H3 LIPC TRAF7 CPNE2 MLST8 AGRN BCAM IL40 ZBTB48 NEURL3 HTRA1 PCYT1A ZNF589 PRKCA DCUN1D3 FLT3LG STARD10 MOGAT1 CPQ ZCCHC14 DCAF5 ANKRD24 ERN1 SPSB1 TRAPPC14 STAT5A GPSM2 GSTO1 ATP6V0E1 SCHIP1 C5AR2 RGS16 AP2A2 KCNE1 MAP7 RGS10 FOS KDM4B HEXA NADK RPS18 SERINC5 RAB21 PDE4DIP TYK2 STK40 COL7A1 RSPH3 SELPLG SLC35B4 AGPAT4 PXDC1 FARP1 OPN1SW CMIP ARHGEF17 RALGDS KCNN4 FHL3 TMEM273 COLGALT1 LRRC8C RUVBL1 TK1 JCHAIN EEIG2 SEC22B PEA15 ZDHHC1 SUFU CCDC71 CYFIP1 EIF3G FRMD8 GPT ARL8A ETV6 TNC NIBAN1 RAB40B SLC10A6 ZNF354B TGOLN2 ZC3H18 RAB5B PEAK3 DOK1 CLEC16A SH3TC1 GNG7 FOXK2 PPP3R1 HECW2 RAB7A ZNF574 DOK2 YWHAG ARSG PRORP SCRT2 KCNH4 TNFAIP6

Column: 1756-8935-7-21-S2.xlsx-B-Unnamed_6
Genes (111): MYO1C PROSER2 TUT4 BCAT1 CD82 FAM117A CD19 MPO TMEM92 EEPD1 CHSY1 BCL11A KAZALD1 SPACA6 CLEC17A BTBD9 KBTBD11 CLPB OR52K2 PLAC8 C10orf105 JAML TNS1 SCNN1A ARHGEF2 CRYL1 IFFO2 RORC TMEM131L GYPC SLC2A5 CTNNBIP1 LYSMD4 CCDC88C GRK5 BCL9L IGSF9 ERG KDM5B SYTL3 DENND3 FPR2 PDE6G CD6 ZBTB16 DGKG MSI2 ITGA7 ACOXL ZSWIM7 RUNX3 VMO1 PTGIR OSBPL5 PRDM14 LYSMD2 CYB561 DNMT3B LAIR1 KCNQ1 HOXA9 FYN CDC42EP3 RNASE1 IL21R TFAP2E RIN3 CUX2 FAS CYRIA SPOCK2 CLDN15 FRMD4B CD38 MMRN2 ADGRG3 APOL3 PRR5L HFE CACNA1C CDCA7L PLAAT4 IRAG1 ADORA2B MRC2 RNF220 ADGRL1 PLXNB1 ITGA6 SGO1 SLC2A6 CBFA2T3 SHANK3 FARS2 VWF GABBR1 MLC1 ENTREP3 SLC9A9 PRXL2A ADORA2A ITM2C ZNF608 NUDT14 PLAU MEF2C TBC1D10C NR4A2 NECTIN4 FLT3 HCRTR1

Column: 1756-8935-7-21-S2.xlsx-C-Unnamed_6
Genes (21): IGF1R TG ADAP1 LAPTM5 RASA3 XXYLT1 MPEG1 IL1B GAS7 MAD1L1 TAL1 FKBP5 ZEB2 RPTOR RAD51B DNMT3A AGO2 MAML2 SORCS2 PTPRE MACF1

Column: 1756-8935-7-21-S2.xlsx-D-Unnamed_6
Genes (102): SLCO3A1 TTC19 ANXA11 TVP23A TXNDC11 HSF5 TBC1D4 EDN2 ISG20 IL10 ITIH1 NDRG1 SERINC5 IGF2BP2 YPEL5 IL23R TMC1 NLRC3 BCL2L14 CD86 TRIB2 HIVEP1 HECTD4 FOXJ2 DLEU7 ARHGEF11 SHBG MAFF ABCC1 POLR1H HGSNAT GPR157 SYNPO2 CORIN EHF SLC43A2 VWF HLA-E TESPA1 SLC24A4 PRKAG2 ADARB1 CD59 TENT4A LANCL2 MYH10 MCF2L2 LAMP3 PLEKHA5 RELB BIRC6 VOPP1 DCBLD2 CCDC174 NADSYN1 NELFCD PHACTR1 SV2B CCR7 JOSD1 JADE2 USP54 SMURF1 MYO1D MBL2 ZBTB17 RHOG ZNF250 S100A8 DAP RFTN1 C6orf136 C2 CMSS1 PDE4B RASSF4 VDAC1 MYO1G FAM81B ENOX1 GNA13 KIFC1 ZNF366 HNRNPA2B1 PPP2R3A EPHB2 MIA LTBP4 ZNHIT6 PPM1A ATXN1 UCK1 ARHGAP10 NEURL3 MGAT5 SCNN1A PTPRN2 MAP3K1 S100A10 WFDC5 PLEKHG6 SPIDR

Column: 1756-8935-7-21-S2.xlsx-D-Unnamed_7
Genes (65): VWF GPR157 RHOG MGAT5 NADSYN1 S100A10 SLC43A2 MYH10 TTC19 DAP FOXJ2 NLRC3 USP54 ZNF366 NEURL3 EHF TENT4A HECTD4 CORIN IL10 CCDC174 MYO1D JOSD1 MYO1G LANCL2 DLEU7 RFTN1 CCR7 GNA13 VDAC1 MIA TVP23A DCBLD2 MBL2 RELB TMC1 FAM81B NELFCD TXNDC11 HGSNAT SHBG ISG20 RASSF4 PHACTR1 TBC1D4 VOPP1 ZBTB17 PPM1A IL23R PPP2R3A ARHGAP10 SPIDR S100A8 KIFC1 MAP3K1 SERINC5 BIRC6 JADE2 LAMP3 WFDC5 HSF5 HIVEP1 EDN2 HLA-E ENOX1

Column: 1756-8935-7-21-S2.xlsx-E-Unnamed_6
Genes (14): SHANK2 RCVRN SLC38A9 PAX8 ZFYVE28 RPS6KA2 SGO2 LRCH1 PCDHB7 FTO TFRC SPPL3 RBPMS DENND2D

Column: 1756-8935-7-21-S2.xlsx-E-Unnamed_7
Genes (9): RPS6KA2 RCVRN DENND2D SHANK2 FTO PCDHB7 ZFYVE28 SLC38A9 SPPL3

Column: 1756-8935-7-21-S10.xlsx-Sheet1-Unnamed_1
Caption: CpG methylation software (Qiagen, Valencia, CA, USA). SssI-treated human genomic DNA was used as **10**  Additional file 10Primers for bisulfite pyrosequencing and the CpG sites interrogated  Click here for file
Genes (14): PPARG DNMT3B CYP1B1 IL10 CD59 PLEKHG6 PDE4B AHRR ITGB2 AKT1 CD86 HMOX1 CCR7 SRC
